Paper: PMC4700600
Gene lists read by software from the paper's tables and supplementary files (Rummagene). Names were converted to human gene symbols, whatever the organism studied; row order is not kept.

Column: 12881_2015_265_MOESM1_ESM.docx-0-Gene
Genes (34): AHI1, ARL13B, B9D1, B9D2, C2CD3, CC2D2A, CEP104, CEP290, CEP41, CPLANE1, CSPP1, IFT172, INPP5E, KIAA0586, KIF14, KIF7, MKS1, NPHP1, NPHP3, OFD1, PDE6D, PIBF1, RPGRIP1L, TCTN1, TCTN2, TCTN3, TMEM107, TMEM138, TMEM216, TMEM231, TMEM237, TMEM67, TTC21B, ZNF423

Column: 12881_2015_265_MOESM1_ESM.docx-0-OMIM_phenotype_s
Genes (18): AHI1, ARL13B, CEP41, CPLANE1, CSPP1, INPP5E, KIAA0586, KIF14, KIF7, NPHP1, NPHP3, OFD1, PDE6D, TCTN1, TCTN3, TMEM237, TTC21B, ZNF423
